Paper: PMC8139512
Gene lists read by software from the paper's tables and supplementary files (Rummagene). Names were converted to human gene symbols, whatever the organism studied; row order is not kept.

Column: pone.0251961.s006.docx-0-Gene_symbol
Caption: into one experiment. Primer details were reported previously [8,13]. Primer sequences are provided in **S2 Table**  Primer sequences for RTqPCR mRNA evaluation.(DOCX)  Click here for additional data file
Genes (10): HPRT1, YWHAZ, ACTB, ALAS1, RPL13A, UBC, B2M, SDHA, GAPDH, TBP

Column: pone.0251961.s007.docx-0-Marker
Caption: **S3 Table**  List of monoclonal antibodies used for the surface staining of prostate cancer and benign hyperplasia specimens.(DOCX)  Click here for additional data file
Genes (12): CD44, PROM1, MCAM, CD38, THY1, ALCAM, ITGB1, B3GAT1, ICAM1, ANPEP, MME, CD24
